Gene lists read by software from the paper's tables and supplementary files (Rummagene). Names were converted to human gene symbols, whatever the organism studied; row order is not kept.

Genes (195): ACTA1 ACTA2 ACTC1 ADAMTS1 ADAMTS14 AEN AK1 AKAIN1 ALAS2 ALDH1A1 ANO3 ANXA4 APOBEC1 APOD ARAP1 ARAP2 ARHGAP26 ARHGAP36 ARHGEF33 ARID3C ASS1 ATP2A3 C1QA C1QB C1QTNF6 C9orf50 CA3 CA7 CA8 CALB1 CASQ2 CCND1 CCNG1 CDH15 CDKL2 CDKN1A CDS1 CEND1 CERK CNMD COL18A1 COL1A1 COL1A2 COL26A1 COL5A1 COLQ COX6B2 CPNE9 CPPED1 CPXM2 CRISPLD1 CTSD CTSK DAGLA DBX2 DCN DCXR DDIT4L DDN DES DGKG EDA2R EDN3 EGR1 EMILIN3 EPCAM EPHX1 EPS8L2 FAM184B FCER1G FGFR4 FOS FXYD7 GBP6 GCKR GDF10 GFAP GJB2 GJB6 GLI1 GNG11 GPNMB GPR153 GPR37L1 H1-2 HAPLN4 HHATL HK2 HMGCS2 HMOX1 HSPB1 HTRA1 IER5 IFITM1 IFITM2 IFITM3 IGF1 INPP5A INPP5J ISLR ITGA5 ITGB6 ITIH2 ITIH3 ITPKA KCNG4 KCNIP1 KIAA1755 KL LACC1 LAMC2 LGALS1 LINGO3 LPL LRIG3 LYZ MATK MMP2 MPEG1 MPZ MRAP2 MS4A6A MS4A6E MYH3 MYL1 MYL11 MYOD1 NEXN NGFR NPR1 NRK OC90 OTX1 PCP2 PCP4 PHLDA3 PKDCC PLEKHA4 PLEKHD1 PLXDC1 PMAIP1 PPM1J PPP1R17 PRKCG PRMT8 PROS1 PRPH PRRG4 PSRC1 PTGDS PVALB PYGM RGS8 RYR1 S100B SCN1B SERPINE2 SESN2 SFRP1 SFRP5 SLC17A8 SLC1A6 SLC41A3 SLC6A13 SMPX SMYD1 SOWAHA SOX18 SPP1 ST8SIA5 STAC2 STEAP2 STRIP2 TAFA3 TAP1 TBATA THY1 TMEM255A TMEM267 TNNC2 TNNI1 TNNT1 TNNT2 TP53INP1 TP73 TPM2 TUBA8 TXNIP TYROBP UCP2 VTN VWA5B2 VWF WIF1 ZMAT3
Column: cddis2016266x2.xlsx-Differentially_expressed_genes-Unnamed_2
Caption: Click here for additional data file

Genes (168): ADARB2 ADRA2C ANGPT1 ARK2C ASCL1 BACH2 BCAS1 BHLHE22 C3orf18 CACNA1E CADPS2 CAPN11 CBL CBLN1 CCNG2 CDK19 CDKL5 CDKN1C CELF3 CERS6 CHD7 CHN2 CITED2 CNR1 CRACD CSMD1 CYP26B1 DACT1 DCC DCX DDX3Y DHRS3 DLL1 DOCK10 DOCK11 DPF3 DSCAML1 DUSP4 ENPP6 EOMES ERBB4 FA2H FAT2 FIBCD1 FOXN2 FREM2 FZD10 GLCCI1 GLCE GPC2 GPR17 GRIK2 GRIK3 GRIN2B GRM3 GSX1 HES5 HIPK2 HIVEP3 IGFBPL1 IGSF21 INSC KCNB2 KCNJ6 KCNK9 KCNN3 KDM5D KIRREL2 KIT KLF12 KLHL28 KLHL35 LBX1 LCOR LHX5 LIPG LNPEP LRATD1 LRP2 LZTS1 MAG MAP3K13 MBP MEX3B MPP3 MYT1 NDST3 NEU4 NEUROD1 NEUROD2 NEUROD6 NEUROG1 NEUROG2 NFKBIE NHLH1 NHLH2 NHSL1 NOX3 NPHS1 NUAK1 OPTN PAX2 PCDH15 PCSK5 PELI2 PGM5 PLP1 PLXNA2 PLXNB3 PPM1H PRDM10 PRDM13 PRDM8 PRKCB PTF1A RAG1 RASGEF1C RELN RNASEL RNF122 ROBO3 RSPO2 RXRG RYR3 SAMD3 SCUBE1 SCUBE2 SEMA6A SERINC2 SHF SKOR1 SLC30A10 SLC6A4 SLCO5A1 SOX4 SP4 SP5 SRPK3 SRRM4 SSTR2 ST18 SYNE1 SYNE2 SYT6 TAC3 TAGLN3 TBC1D30 TFAP2A TFAP2B THOC2 TIPE3 TMEM178A TMTC2 TNR TPH2 TUBA1C UNC5B UNC5C UTY VASH2 WSCD2 ZBTB46 ZFHX2 ZFPM2 ZIC3 ZIC4 ZNF521 ZNF536
Column: cddis2016266x2.xlsx-Differentially_expressed_genes-Unnamed_3
Caption: Click here for additional data file

Genes (48): ADAMTS3 ADAMTS9 AEN AHCY AK1 ANO3 ARAP2 ARRDC3 BAX C14orf39 CA4 CCNG1 CDK6 CDKN1A CPT1C DDIAS DDIT4L EDA2R GRIA3 GTSE1 IRS4 LIN28A MAPKAPK3 NR6A1 PHLDA3 PIERCE1 PIEZO1 PLCG2 POLK PRTG PSRC1 PTPN14 RHOD RNF169 SEC61B SERPINE2 SESN2 SLC19A2 SLC2A14 SLC2A3 SLC4A1 SUSD6 TNFRSF10B TP53INP1 TRIM71 ZBTB16 ZMAT3 ZNF365
Column: cddis2016266x2.xlsx-Differentially_expressed_genes-Unnamed_4
Caption: Click here for additional data file

Genes (66): ABCD2 ARHGDIB BCL11A CACNA2D1 CADPS CDKN1C CDO1 CRYM CXCL13 DCC DCX DLL3 DLX1 DLX2 DPYSL4 EDNRB ELAVL3 ELAVL4 ENTPD1 EOMES EPHA3 F13A1 FABP7 FEZ1 GNG3 GPM6A GPM6B HPGD IFIT2 IGFBPL1 INA ISLR2 JAM2 KCNK10 LHX8 LYZ MAGOH MAP2 MSX2 MYT1 NEUROG2 NFIB NPAS3 NSG1 OAZ1 OXCT1 PAK3 POU3F4 PTPRZ1 RASGRP1 RND2 SCG3 SCRN1 SLC17A6 SPARCL1 ST18 TAGLN3 TBR1 TBX22 TMEM35A TMSB4X TTYH1 TUBB2B TUBB3 ZCCHC12 ZCCHC18
Column: cddis2016266x2.xlsx-Differentially_expressed_genes-Unnamed_5
Caption: Click here for additional data file

Genes (252): AARS1 AEN AKAP9 ALCAM ALDH18A1 ALDH1L2 ANKHD1 ANKRD11 ANKRD12 ANP32B ANTXR1 ARGLU1 ARID1B ARID4B ARMCX4 ASNS ATF4 ATF5 ATP1A1 ATRX BAZ1A BAZ2B BCAT1 BDP1 BOD1L1 BRD10 C1QB C1QL3 CACHD1 CACNG4 CARS1 CASP8AP2 CCAR1 CCDC112 CCDC174 CCDC18 CCDC66 CCDC88A CCNG1 CDH2 CDK11A CDK11B CEBPZ CELF4 CELSR1 CENPE CENPF CENPQ CEP290 CHD7 CNR1 CNTLN CSPP1 CTBP2 CTSD CWF19L2 DACH1 DBT DCC DDR1 DDX10 DDX39A DDX46 DEK DMRT3 DNAJC2 DNAJC21 DPF2 DUSP4 EBF3 EDA2R EIF2S2 EIF3A EIF4EBP1 EIF4EBP3 ELAVL3 EMX2 EPHB2 ESCO1 ESF1 FAM133B FAT1 FAT3 FGFR3 FLNA FLNB FUBP3 FZD9 GABRA2 GCC2 GLDC GNL3L GPATCH1 GPT2 GRIA2 GRIK2 GRTP1 GTF2I GTSE1 HAP1 HIPK2 HMGB2 HSP90AA1 HTATSF1 IARS1 IFT74 IGSF8 IRS1 ITSN2 KCNK2 KIF15 KIF20B KIF5B KMT2D KMT2E KTN1 LHX2 LRIG1 LRRCC1 LTBP1 LUC7L3 MAB21L1 MCM7 MIS18BP1 MKI67 MMP14 MPHOSPH10 MPHOSPH8 MTHFD1L MTHFD2 MTSS1 NAA15 NARS1 NASP NCOR1 NDC80 NDN NEMF NEUROD1 NFIA NIPBL NKAP NOL8 NOP58 NOTCH1 NOTCH2 NRP2 NRXN1 NTM NUCLEOLIN NUP210 ODF2L PCDH19 PCF11 PGAP1 PHGDH PHIP PHLDA3 PLCB1 PLIN2 PLXND1 PNN POM121 POM121C PPIL4 PPP1R12A PPP1R15B PPP3CA PRAG1 PRKD1 PRP4K PRPF38B PSAT1 PSIP1 PSPC1 PSPH PTPRF PTPRS PYCR1 PYGO1 R3HDM1 RAD50 RB1CC1 RBBP6 RBM25 RBM26 RBM39 RELN RESF1 RFX4 RGMA RIF1 ROCK1 ROCK2 RRP9 RSBN1L RSRC2 RTF1 SALL1 SCAPER SCLT1 SEC62 SEMA5B SEMA6A SERPINH1 SHMT2 SLC20A1 SLC35F1 SLC3A2 SLC6A9 SLC7A5 SLIT2 SLTM SMC1A SMC2 SMC3 SMC4 SMC6 SOX9 SPEN SSB TAF1D TARS1 TCF3 TENM2 THOC2 TMEM132C TMF1 TNFRSF19 TOP1 TP73 TPBG TPR TRIM2 TRIP11 TRIP6 TTC14 TUT4 U2SURP UNC5B VCAN VIM YAP1 YARS1 ZC3H15 ZFP37 ZFP62 ZFPM2 ZIC2 ZNF18 ZNF292 ZNF423
Column: cddis2016266x2.xlsx-Differentially_expressed_genes-Unnamed_6
Caption: Click here for additional data file

Genes (154): ABCC8 ABRACL ACAT1 ADAMTS18 ALDH1L1 ARHGAP33 ARL4D ATL1 ATP6V1E1 BCL6 BDH1 BRINP2 BZW2 CACYBP CASP3 CDK19 CELF3 CHD3 CHGA CHMP7 CIRBP CTNND2 CUX2 CYTH2 DLX1 DOK5 DPY19L1 DTX1 DYNC1I1 DYNC2LI1 EEF1A2 EIF1B EIF5 EML2 EVL EXOC5 EZR FDFT1 FDPS FGD3 FHOD3 FNBP1L FOXP1 GAD1 GAD2 GNAL GPR85 GRAMD1A GRIK3 GUCY1A1 GUCY1B1 HERC3 HIVEP2 HS3ST4 HTR3A ID2 IGFBP4 INPP5K ITPK1 ITPR1 JAKMIP1 JPT1 KIF1A KIF21B KIF5A KIFAP3 LDB2 LMO7 MAP7D1 MED12 MICU2 MN1 MPPED1 MRPL32 MTX2 NACA NACA2 NAV2 NBEA NDRG1 NEB NETO1 NEUROD6 NGEF NOS1 NREP NSG2 NTAN1 OLFM2 OMA1 PDZRN3 PENK PFN2 PIGP POU3F1 POU3F2 PPDPF PPFIA4 PPP1R1B PPP2R2B PRPSAP1 PSMA1 PSMA4 PTMS PTN R3HDM4 RAB2A RANBP9 RBP1 RLBP1 RNF157 ROBO2 RPH3A RPL21 RPL23A RPS14 RPS25 RUNDC3A RXRG SANBR SATB2 SCG5 SERPINI1 SFPQ SLA SLC14A1 SNX6 SORL1 SOX8 SPARCL1 SPTBN2 SST STMN1 STMN2 SYBU SYT1 SYT6 TBCA THBS1 TIAM2 TM7SF2 TMSB4X TNC TUBA1A TUBB2A TUBB2B TUBB3 TUBB4A UBE2QL1 UBXN1 UFSP2 UQCRB USF2 VBP1
Column: cddis2016266x2.xlsx-Differentially_expressed_genes-Unnamed_7
Caption: Click here for additional data file

Genes (234): ACOT4 AGPAT2 AGPAT3 ANKH ARFGEF3 ARHGAP9 ARID3B AURKA BAZ1B BCORL1 BIK BMAL2 BMF BORCS6 C1orf115 C2CD2L C7orf25 CADPS2 CALML4 CARD10 CCK CCNE1 CD55 CDADC1 CDC25A CDCA8 CDKN3 CDS1 CDT1 CEBPA CENPE CEP89 CGN CHAC1 CHD2 CHRDL2 CLIC6 CLN8 CMTM1 CNNM3 COL12A1 CRTC1 CSNK1E CTSV CYB561 CYP3A5 DEPDC1 DGAT2 DHDDS DMPK DPP9 DSP DUSP2 E2F1 E2F2 ECHDC3 EIF5 ELK4 ELOVL7 ENPP1 ENTREP1 EPB41L2 EPB41L5 EPHB2 ERC1 ERO1B ETS2 F11R FAF1 FAM167A FAM241A FAM89A FANCA FANCM FGFR2 FKBP5 FOXD1 FOXRED2 FRS3 FXYD5 GABARAPL1 GABPA GNAL GNB1L GOSR2 GPR3 GRID1 H2AJ H3C10 HAUS8 HERC5 HHEX HIPK1 HOOK1 HPSE HSPA1A HSPB3 IL17RB KCNK1 KISS1R KPNB1 LAYN LDB1 LDLRAP1 LHX2 LTO1 MACROH2A1 MCM10 MCM5 MCOLN3 MET MGARP MKI67 MOGS MPPE1 MRPS12 MSRB3 MSX1 MYBBP1A NBEAL2 NEFH NFKB2 NFKBIL1 NHLH1 NMNAT3 NMU NPY5R NR4A1 NR4A2 NSUN6 NT5DC3 OTUD7A OTULIN PANX2 PARD3 PASK PENK PIGG PKIB PLAGL1 PLS1 POC1A PPP1R1A PPP2R2C PRKAR2A PURB RAB11FIP4 RAB3IL1 RAD51 RAD54L RAI2 RAPGEFL1 RASL10B RASSF1 RBM15 RELT RHBDL3 RIMKLA RNF6 RRM2 RRP12 RTEL1 RUNDC3B S1PR3 SCAND1 SEL1L SERHL2 SFXN2 SH3BP5L SHE SHMT1 SHPK SIX2 SLC1A4 SLC39A8 SLC43A3 SLC45A4 SLC4A11 SLC9A5 SLCO2A1 SLCO4A1 SMARCA2 SMCO4 SPINT1 SPPL2B SPTLC2 SQOR ST6GALNAC2 STAMBPL1 STEAP1 STK11 STXBP2 SV2C SYCE2 SYN2 TAC1 TCF19 TERF2 TES TFAP2C TFDP1 TFR2 TICAM2 TICRR TK1 TMEM108 TMEM140 TMEM164 TMEM38A TMEM41A TNFAIP3 TNFRSF6B TNFSF9 TOR1AIP2 TRAPPC2L TRIB3 TSPAN33 TTLL3 TTLL7 TXLNG UBE2J2 UBE2T UCHL1 ULBP2 VANGL1 VARS1 VCPIP1 WIZ ZBTB46 ZFAND2A ZFYVE9 ZNF483 ZNF696 ZWINT
Column: cddis2016266x2.xlsx-Differentially_expressed_genes-Unnamed_8
Caption: Click here for additional data file

Genes (417): ABCB9 ABCC3 ABTB1 ACBD4 ACOX2 ACTN2 ADAMTS1 ADAMTS9 ADCY1 ADCY5 ADORA1 ADRA1A ADSS1 AGAP2 AK1 ALDH3B1 ALK AMBN AMT ANKRD13D ANKRD20A1 ANKS1B AP4S1 AQP4 ARHGAP21 ARHGAP24 ARID1B ARID5A ASIC2 ATF6B ATOH8 ATP1A2 ATXN3 AVIL B3GALT5 B9D1 BAHCC1 BCAN BCL6 BRINP2 BST2 BTN3A2 C19orf12 C1QTNF1 C1QTNF6 C6orf141 CA12 CA14 CACNA1A CACNB2 CACNG4 CACNG5 CALCRL CALD1 CAMKV CAPS CAPZB CBLN4 CCDC74A CCDC74B CCL2 CCN2 CCR1 CD44 CD79A CDH6 CDH7 CDKL5 CEMIP CFAP410 CFLAR CHD7 CHRNA9 CINP CIRBP CNGA3 CNIH3 CNKSR3 COL1A1 COL1A2 COL4A6 COL6A1 COL8A1 COL9A3 CORO2B CPNE4 CTTNBP2NL CXCR4 DCX DDC DECR1 DHFR2 DIP2C DLX1 DLX2 DLX5 DLX6 DMAC2L DNAAF4 DNAJC12 DNALI1 DOCK1 DPYSL3 DTNA DUSP10 DUSP4 EDN3 EFEMP1 EFHC1 EIF4G3 ELN ENG EPCIP EPHA3 EPN2 ERCC2 ETV1 ETV6 EYA4 F12 FAAP100 FABP3 FABP7 FADS2 FAIM2 FAM50B FBLIM1 FBXO32 FGF1 FGFBP2 FIGN FJX1 FOXO1 FOXP1 FRMD4A FRMD5 FST GABPB2 GAD2 GALR1 GAS7 GBP1 GBP2 GCNT1 GDAP1 GFAP GFOD2 GJC1 GLCCI1 GLIPR1 GLIS3 GMIP GNG2 GOLGA7B GP1BB GPD1 GPR88 GPRC5B GRB10 GRIA1 GRIA2 GRIA3 GRIN2A GRIN2D GRIP2 GRK5 HAPLN4 HDAC9 HEY2 HIVEP3 HK2 HNRNPC HRH1 HSD11B1L HSD17B8 HSPA1L HTR1F ID1 ID3 ID4 IDH2 IDNK IDS IER5L IGFBP5 IKBKE IL7R INKA2 IQSEC1 IQSEC2 ITGB4 ITPRID2 JUN KCNF1 KCNIP4 KCNMB2 KCNN4 KCNQ2 KIF26A KIF26B KLF10 KLHL3 KLHL4 LAMA4 LAMP5 LCAT LDB2 LDLR LDLRAD3 LHFPL3 LIX1L LMO1 LMO2 LRRC14 LRRN3 LSR LTBP1 LZTS1 MAF MAGI3 MAML2 MAOB MAP2K5 MAP3K7CL MAPK10 MARCHF4 MAST4 MDGA1 MEF2C MEIS2 MGP MICOS10 MMP11 MMP24 MOV10 MSI2 MTMR11 MUC1 MXRA8 MYO9B MZF1 NDP NEDD9 NEK8 NELL1 NFASC NFIA NFIB NHS NHSL1 NLGN4X NMNAT2 NOL3 NPEPL1 NPY2R NREP NRG1 NRP1 NRP2 NRXN3 NSD3 NSG2 NTNG2 NTRK2 NUDT18 OLIG1 OMG PAK6 PARP10 PBX1 PBXIP1 PCDH10 PCDHAC2 PCDHB11 PCGF3 PCNX2 PDE1A PDE1C PDE3B PDE4D PDZRN3 PGAP3 PHLDA1 PKNOX1 PLAAT4 PLCD3 PLCD4 PLEKHA2 PLEKHA4 PLEKHB1 PLEKHG4 PLIN2 PLXNA4 PMP2 PNPLA3 PPEF1 PPP1R1B PPP1R1C PPP1R27 PPP4R2 PRDM16 PRPF18 PRPH PRR16 PRSS23 PSMB7 PSRC1 PTGES PTGR1 PTGS1 PTK2B PTP4A3 PTPRN2 PTPRS PTPRT QKI RAB26 RAB3IP RAB43 RAB7B RARA RASD2 RBCK1 RBFOX1 RFFL RGS12 RGS16 RGS6 RHOJ RNASE1 RNASEH2B RTN4 RUNDC3A RUNX1 SAT1 SCGN SCN1A SCN2B SCUBE3 SDSL SEC14L2 SEC16B SEMA5A SEMA6D SEPTIN5 SEPTIN9 SERPINE1 SEZ6 SEZ6L SH3BP2 SHANK2 SHLD1 SKIC8 SLC15A2 SLC24A1 SLC25A45 SLC2A11 SLF2 SMOC1 SMOX SNTG1 SOCS3 SOX2 SOX4 SOX6 SP100 SPOCD1 SPRY1 SPRY4 SRCIN1 SREBF1 SSPN ST6GALNAC4 ST6GALNAC5 ST8SIA3 ST8SIA4 STING1 STMN2 STOML1 SVIL SYNPO TACR2 TDO2 TFAP2B TGFB3 THRA TIAM2 TLR4 TM6SF2 TMCO4 TMEM121B TMPRSS5 TNFRSF19 TNIK TNS1 TPM3 TRAPPC6A TRIO UBA7 UNC79 VAV3 VIPR2 VMP1 VSNL1 VXN WDR1 WDR25 XYLT2 ZBTB20 ZNF286A ZNF365 ZNF446 ZNF496 ZNF586 ZNF638 ZNF688 ZNF691
Column: cddis2016266x2.xlsx-Differentially_expressed_genes-Unnamed_9
Caption: Click here for additional data file

Paper: PMC5133962
